Source: Rummagene, which extracts columns of genes from supplementary tables. Genes are given as human symbols even where the study used another organism, and not in the table's order.

Genes (708): IDI1 OGA GATB SCAF11 SMAD4 ACSL1 EWSR1 MINDY3 ATP5F1E TENM4 ATP5MF KMT2E ZNF280B RTCA CEP43 TLCD4 STIMATE PRODH PRMT9 MAVS ATP5ME DIPK1A RANBP2 INSIG2 CAVIN1 FABP3 ADGRG6 MAGI1 PLPP2 C11orf58 CCNQ PSMC5 LINS1 CHUK PTBP1 RIPOR1 MRTFA ZNF696 NR1H2 ABHD17B POMK SAT1 MIDEAS USP7 TOR1A CEP20 AFG1L CIPC UFD1 ADGRA3 SLC35G1 PAXBP1 GMPPA BSG ESS2 ELOA PRRC2C RETREG2 ZFTRAF1 NOC3L BICRA SLC44A2 KDM7A SLC5A3 RHOT2 RPL36A KHDC4 OXCT1 MAPK3 STN1 PPP1R12A MSRB1 LRR1 UQCR10 HDGFL2 HMMR PMEPA1 METTL13 RELCH FOXO3 UBE2E1 SERPINE1 ZRANB2 CFAP53 TLE5 SPCS1 BCAR1 VARS1 DNAAF5 FLT3LG POGLUT2 AARS1 MAZ SCAF8 NDC1 RAB1B BECN1 PHF20 NSD3 PXYLP1 JAML DHRS4 DYNLL1 NCOA2 PUDP SGMS1 MICOS10 CEP83 POLR1G TUT4 CYRIB CNIH1 WARS1 ZNF596 MOCS3 NRIP3 PIK3R3 PSEN2 SMARCA4 NOS1AP AMY2A OBI1 YIPF5 ATP5IF1 ERBIN RXYLT1 AGO1 NEURL1 AGO3 NARS1 SLC66A3 F8A2 ZNF544 SOCS6 IFIH1 C17orf75 TBCB SEPHS2 JCAD MUC16 ZNF709 NTAQ1 LAMB2 BABAM2 TFB1M GPX4 PRR3 C1orf174 POU2F1 KIRREL1 FASTKD4 BUD23 AIMP1 ZUP1 SLC2A1 GET3 CYP51A1 SLC66A2 SLC23A2 SPART COLGALT1 GFUS CRIP1 TP53 ZNF613 BTBD8 FAS MED7 RBM4B ATP5PF CARS1 PPIA ABAT NABP1 CAMSAP2 TLE1 HNRNPLL LTO1 CILK1 PROS1 ABRAXAS1 ECPAS KHDC1 TRA2B TENT5A ATP5PB HMGN2 PBRM1 DDIT3 SEC62 CENPI DUS2 UBE2D2 ZNF350 ZFY FAU DNMBP CERS3 MACO1 MMP13 MAPK9 EEF1AKMT3 MRPL58 PPP4R3A HSD17B11 CERS2 ZC3H12A KLF7 CFAP97 LAMTOR5 SHLD2 TWIST1 HARS1 PTGR1 NIPSNAP2 DAPK3 JADE3 ELOC CCN2 SLC71A1 BAK1 ISY1 LHFPL6 SPDL1 RO60 CIAO2B USF3 GFPT1 AKT2 NAXD CCN1 RPL22 ABHD16A GOLM2 SDC1 ADAM32 MED27 MYORG GCDH WAPL DOP1A NELFA TECTA CIRBP TPT1 XIAP SMAD3 SPAST TFIP11 HSPD1 ACTA1 ITGAM SRSF5 SINHCAF BICRAL CAPN15 SULT1E1 UBA3 TTN LUC7L2 GPANK1 BRD2 SLC49A4 CREB1 SNU13 SNRPA DDX3Y MYCL AMY2B ZNF211 AIRIM GATD1 BAG6 GJA1 RPSA NR6A1 ATP5MC1 HMOX1 ELP1 UBE2I ZNF850 IFNAR1 LNPK SMAP2 CIAO3 GET1 C10orf88 MTERF4 RAP2A GRK2 SLC29A1 MEST UBA1 MDH2 EXOSC6 VIRMA SMARCA5 CERS6 ATP2B4 IARS1 MIA2 ARPP19 AGL UIMC1 GARRE1 SHTN1 KLK15 SLF1 FAHD2A MEAK7 ATP5MC3 KAT6B NAMPT DNAJC25 CYP2S1 CELSR1 LAMP1 ATP5F1D ITGA2 ERP44 TOGARAM1 GSTP1 TRAFD1 ATXN10 HILPDA RBFA DCPS ORC2 EIF2S3 ICE2 APTX MYH14 LGALS4 ZNF580 DESI1 FYB1 NCOA3 ZNF112 MESD RIC1 CFAP44 H3-3A LAT2 TUBA1C TUBB2A FUNDC2 LARS1 PGAP6 ZNF77 MARCHF5 RTL6 SREBF2 NAA38 GPN2 NELFB ITPRID1 ECI1 HACD3 NSD2 CEP295 KCNE5 ABCG2 MOB4 NADK2 WLS SNRPD2 SELENOK CIP2A CFTR PTTG1 DMAC2 TNXB CALHM5 JPT1 LPAR2 MPC2 TKFC PPP4R3B OTULIN ROCK2 KATNIP AGO2 H3-3B MIEF1 VDR PHETA1 TACC1 CIAO2A TANGO2 NDUFB6 SLC38A2 NUP58 SELENOO ACLY ITGB1 ZNF322 ZNF418 KMT2C GAPDH PRICKLE4 RAE1 MMP2 VIPAS39 ZNF268 C9orf72 GCNT2 WASHC3 CMTR1 ATP5F1C ZNF677 ATG4D B3GALNT1 TLN1 C12orf43 ZNF326 HBEGF OGT TMSB4X PSME3IP1 RETREG3 COPG1 TEAD4 DNAJB1 MRM2 PAPPA ZNF398 KAT2A SRD5A3 CENPC POLR1F RPS4X ATP8A2 HSP90AB1 PYURF GRAMD2B NTRK2 ELOB CRPPA DLD MSMO1 ZSCAN31 C1orf35 LIFR MTOR FBXO32 ATP5F1B MMP14 PEDS1 MMAA RPN2 BOLA2 DDOST MRE11 COQ8B TRMT10A ZNF606 COP1 MAPK1 ATP5MC2 SERPINB8 ZNF317 ACAA1 NEMP2 ADAM17 ACYP1 ZFP3 ARAF MINDY1 EMC4 CRACD ZNF585A SARAF CEMIP2 ZNF75A SLC2A2 SON NTRK3 SLC9A1 SRSF1 SGK3 ATP5MK MRTFB EPRS1 MPC1 ENTR1 ANXA1 IGF2R POLR1C LMAN2 AIF1 PPP1R21 VEGFA TXNRD1 TRIM77 PLIN3 PTBP2 SERPINH1 GRK3 CCT3 DEPTOR TASOR PIP4P1 CEP162 SERPINE2 WASHC1 DXO SLC35E2B CNTRL TUT7 FOXN3 AKAP10 CLTRN MYDGF HASPIN MINK1 TARS1 ELP6 VPS26C PNPLA2 SDHC PRORP ADGRL2 PLEKHH1 ARHGEF2 SRPRB CARMIL1 GOLPH3 CD55 MKI67 MAP1LC3B SLC1A4 SLC66A1 DGAT1 DENND11 SUSD6 COA7 HPRT1 HGH1 TDRP RAD51B PTBP3 YARS1 SLC49A3 MTFR2 LIMA1 MSLN SLC35C1 LRATD2 CYCS WNK1 TUBA1A ZNF274 ETFDH MARF1 ANTKMT CERT1 MMUT ACOT4 ITPRID2 BLOC1S6 CCAR2 TENT2 TENT4A DENND10 UTP25 METTL16 GANAB ACBD3 TRIM6 RIOX2 TIMP3 NIBAN2 JADE1 SELENOT MCU TIMM23 YJU2 CENPU MTERF1 ICE1 BOD1L1 EID2 NOCT SELENON PBDC1 EMC3 DMAC2L TMEM14C ECE1 SEC22B SRSF6 COPS5 EIF4G1 CASTOR2 ACVR2A EEF1AKMT2 ZBTB18 TNK2 DUSP1 CXCR4 TGFBR1 MT-CYB ANAPC10 ZKSCAN7 CELF2 TENT5B CRAMP1 LRRC70 DARS1 ERC1 ATP5MG QTRT2 PCK2 EDF1 WDR45B ICAM1 MARCHF6 MARCHF7 VCAN SLC71A2 GCOM1 DMAC1 NEMF CARD19 ZNF256 GAREM1 CNOT12 DELE1 HNRNPDL PLPBP NTMT1 PRKAB1 PTPN1 KBTBD6 CFDP1 INTS14 DNAJC3 AP5M1 MARCHF8 FAM234A PLA2G6 RPL7A KMT5A BIRC2 PTK2 NUP42 MTERF3 MAP3K5 POLR2I BMAL1 FOLH1 FOXO1 ZNRD2 LGTN GTF3A BRCC3 NIPSNAP3A SMAD1 GCN1 TASOR2 TENT4B ATF6B TLNRD1 MXRA5 VPS50 NOP53 SRSF4 KMT2A ZPR1 SULT4A1 PRRT2 HACD2 FBH1 SMIM11 RP1 KIZ LRRC37A ITPR1 SPINT1 NELFE EIPR1 C2orf42 INTS11 NABP2 DHX16 MAP2K3 KARS1 ZNF814 COPS9 MTREX NSUN6 YAE1 NAXE MAT2A PLEKHD1 ATP5PD CSNK1E NAF1 CHD1 SRSF2 KAT7 DDR1 P4HA1 ABRAXAS2 NOPCHAP1 DEGS1 ABITRAM STK11
Column: 40104_2021_672_MOESM2_ESM.xlsx-Table_S2_IVC_Co-Synonyms; 40104_2021_672_MOESM3_ESM.xlsx-Table_S3_VIT_IVC-Synonyms; 40104_2021_672_MOESM1_ESM.xlsx-Table_S1_VIT_Co-Synonyms
Caption: Additional file 2: Table S2. All identified transcripts in IVC vs. CO embryos

Genes (1690): ARHGAP33 RANBP1 MSX2 MCM2 ATF7IP2 NDUFA2 GPATCH2 FHL3 HOOK3 PI4KA DNA2 SH3BP4 LAMB2 ZYX PAIP2B SLC11A2 ZNF248 RELCH MLLT10 SCARB1 AZI2 GIGYF1 DDX39B DYNLRB1 MBNL1 SMIM10L1 TRIO REPS2 DNAJC11 EI24 MAGI1 CACNA2D4 DDOST PARP1 ILF2 HNRNPL ZBTB37 TPM4 STIP1 UBE3B AAR2 NIPAL1 ZNF322 UBASH3B SNRPB PTGES M6PR TAGLN2 DKK3 TMLHE NSD1 ADIPOR2 TTK AOPEP ATIC SLC15A2 USP1 CHMP3 PELI2 LARGE2 MIB1 RAB3B ZFPM1 SLC19A2 PPP3CB HPRT1 SELENOF XRN1 DLG3 SEC23A NICN1 CDYL2 TIMD4 FEZ1 HOXD1 LYAR DNAJC10 NOP14 PXK GADD45B MAP3K20 RRS1 NTNG1 KRT19 EWSR1 CNOT9 ATP5MC1 HK2 COX7A2L COLGALT1 YTHDF2 EIF4A1 SLC37A1 NUB1 GDPD5 CTSD SLC25A13 ACAA2 ABCA12 ZNF592 ZNF644 HCFC1 ATP6V0A4 ITPR3 SFXN1 UFD1 GABBR1 NRP1 MYH14 AASS DSG3 PPM1H MCRIP2 MIEF1 HEXIM1 TMCC3 CKMT1A KDM1B DEGS2 PPP1R26 SLC1A3 WDR48 SLC40A1 PLBD2 ITPR1 DCLK2 DLGAP5 RNF157 CPPED1 MACC1 CD86 TIMCC CDKN1A S100A10 COA7 SLC2A2 ST6GALNAC4 JUP PTPDC1 POLR2E SMC4 ZBTB2 NME2 FYCO1 TOP2A OSTC SUGP2 C2CD2 NECAB3 MAP2K5 LPGAT1 BRI3BP EGLN1 UEVLD ADK FBXO25 PCGF5 UNC119B SYNE2 DNPEP TXNDC11 AFF4 KIF21A JUND DENND5A NXF1 KCTD10 GALNT3 FAM20C GPI PROS1 PKIA KMT2A SLC43A3 CAVIN1 ZNF260 NOS3 APOE SCAMP2 MMP14 MCM5 LRIG2 COQ10B SLC10A1 TASOR MARK4 FAR1 EIF4H MRPL15 KRIT1 TRIAP1 CD81 MCCC2 ATXN3 PTPRF S100A11 XPC SRSF2 POU5F2 SSB PEA15 IER3 ZNF142 MPC1 PLEC BBX ATP5PD ATF3 DPRX UGP2 ACVR1 SUV39H2 AAMP TCEA3 ZMYND11 DOCK7 VPS36 NAV2 SND1 SMCR8 ZNF185 MRPS23 TRIM33 ZDHHC9 SLC35A4 RPAP2 PCK2 BSDC1 CDK6 MFAP5 R3HDM2 SLC2A1 FH GJA1 VDAC1 GLRX MEAK7 KLF4 LASP1 ZNF792 MARCHF5 FBLIM1 KIAA0319L PHOX2A RALGAPA2 KIFC1 TNFRSF21 ANXA2 PRPF19 MPZL1 ABCC2 TMEM63B ALG13 RNF130 CANT1 PLAGL1 LAMC1 PIH1D1 IPMK GOLGA1 ARL8B ETF1 PEAK1 DBT DENND5B AKR7A2 ARL4A HIGD1A PECR MOSMO GTF3C3 PXDC1 CLDND1 BTF3L4 SERTAD2 BTBD1 DOCK6 FAM185A RAB24 SLC12A6 PARP9 STX17 TCN2 TFAM PHKA1 POLB GADD45GIP1 MRM3 SLC7A7 CDV3 SETDB2 MRPS6 ABHD18 ZNF296 CASD1 SIRT1 SPG11 PDXK HIP1R PGM2 KATNBL1 ALCAM MYL3 RGN MDM2 CDC6 PPP1R14B PAWR HTATIP2 TGFB1 SLC25A3 BZW1 BET1L CNBP PRRG4 KHNYN PJA2 PLBD1 ZNF207 CKS1B GMNN RSU1 EIF1 SLC28A3 HERPUD1 VEZT NASP WARS1 GPR160 MAML2 DPM1 POLE3 ELF3 OVOL2 PIKFYVE BCAS2 MAGEF1 ZBTB39 ETV3 MYBL1 CHCHD4 SUPT4H1 AKAP7 CRISPLD2 SGF29 PARVB RRP1B SINHCAF PANK3 UBE2G1 RBBP7 AKAP1 LATS1 DENND2D SIX4 SART1 HP1BP3 ZMYM6 RFFL EIF5A PRKAB2 ATP5F1C IRF6 RASA2 OSBPL1A EIF4E3 CTSK SLC25A11 INCENP HMGN2 ASAH1 CBLL1 RAB11FIP1 LAMB3 NAGA CDK12 DEPDC7 EXOC1 SPRTN NOP56 TOPORS HNRNPA3 KIF11 RIOX1 ABCA7 MCFD2 SEC61A1 CHD7 PEX10 PXYLP1 HNF1B SLC39A8 ZDHHC5 CLDN8 KLF16 AIF1 LRRC58 MTA2 GPRC5B SWT1 FCER1G TOPBP1 SUFU PLRG1 GBX1 INPP5D CERS2 SLC7A3 SMIM13 ZNF114 NCOA3 DHX15 BNIP3 PDHA1 ATP2B4 HDAC7 JMJD6 CLK1 NHERF2 DYNC1I2 CDCA8 PA2G4 LIG1 ARL5B SRSF10 STAT5A KANSL3 BEND3 FOLR1 RIN3 SPRY4 QDPR THBD INPP5F TRA2B METAP1 ANK2 MASTL SIRAL1 FUCA2 RBMX ACADM CKS2 MTA3 CKAP4 ELL2 LARP1B KLF7 SRD5A1 ENGASE GSPT1 TRIM28 TP53BP2 LGALSL EIF3A TMEM268 MGAT4B MLLT6 HENMT1 HEATR3 ACAD10 APC UBALD2 KGD4 GABPA SLC38A2 MCM4 NSA2 NANOS1 LZTS2 PRKD2 HYCC1 GPR137C CRABP2 NDUFA12 PURA MTCH2 MRPS22 RDX GLMP TOP1 PLA2G4A TMED8 CYBRD1 SLC13A5 SLC34A2 HOOK2 CHAC1 ATF7IP CAPNS1 CTSB ETS1 RIPOR1 ABCB1 FOXP1 OAS2 P2RY2 GINM1 SPECC1L TRIM15 SEC24A NDFIP2 EMG1 NKAIN2 ZNF24 MRPS12 KYAT1 RAB7B SERPINB5 SRSF1 DOCK9 ZBTB26 MARCKSL1 PCGF3 MRPL51 LMNB1 CCNA2 ISOC1 FNDC3B UBAP2L RBPJ NOTCH2 GRK2 HNRNPF CRIM1 MYL6 MIA3 UBE3C NDUFB6 PTPN13 ARG2 CEMIP ZNF76 FRMD4A RCN2 ENPP4 PLCD1 PDE2A RAB6A MANEAL RANGAP1 DLC1 RBM10 ACTR2 MSH2 SSR3 MARCKS CBFA2T2 ENTREP1 APAF1 NCAPG MAP3K4 OSBPL6 AEBP2 MSL1 UBE2I TIMM8B IL17RD INO80 STK36 FAM13B SERPINE1 H2BC5 ZNF518A EPB41L4A ABR SYCP1 MEPCE MYO1D MRTO4 ESCO2 DPPA3 TRIB1 MSRB1 PCDH1 VWA5A ACTA1 ATP8A1 RAN PDK3 NOP2 THAP5 ASS1 CACYBP LARP7 NME6 ALYREF FZD3 SLC16A14 SLC7A6 CEP85 REL ABHD4 CDC42BPB RABGGTB POU2F2 LMTK2 ARMCX1 ZBTB34 AGPS FYB1 MYRF ZNF236 SCD TFRC RPRD1B PLEKHA1 HSPA8 ALG5 MAP1B PAPLN MYEF2 GRAMD1B SLC3A1 SPNS1 LGALS1 POLE DDX3X NPAS2 USP53 COL17A1 ARL5A TP53INP1 PPP1R12B SLC25A10 RAB1A ZFP62 FAM204A ALAD ELMO2 H1-1 BTBD2 DPH2 CALCRL SOAT1 ASPNAT PRKCB USP43 STYX BCLAF1 PRDX6 KMT2D PPP1R15B NFYA HNRNPK RBM4B ZNF354A SNX18 VAT1 GTPBP2 MDK DDHD2 PXMP4 SLC20A1 SLC66A2 SRSF6 PRELID3B ESRRB IDH3G B4GALNT3 SH3D19 ATP5MC3 SPTBN1 PPP1R18 NHERF1 DZIP3 YY1 SLC25A5 ARHGAP11A TAF11 ZNF197 ABAT MAPK6 NEURL1 NUP153 ZBTB8A TECR TENT2 FCHO2 DCUN1D3 LARP4 POLD2 WDR7 DYRK2 OPLAH HNRNPM BTRC ITGA5 PIP4K2A ASCL2 RHOG NHSL3 MYCL SLC12A7 TENT5B RCAN3 GLRX5 CRKL RHOD DSC3 SGK1 INTS6 TSR1 FURIN HBEGF DOCK11 ARL14EP KIAA0753 MAP4K4 SETDB1 CCNB2 HBE1 UFM1 UBE2S SYNGR2 SMAD2 RHOT1 PHLDA3 CHRM4 DYNC1H1 RHPN2 LAMA1 ABHD14B JAK1 SPART EIF2AK1 SERPINB6 TNFAIP1 SLC31A1 HMGA1 TMEM87B LRP2 CASP10 KIF3C KIF3A RBM39 ERC1 TMEM109 ATP6AP2 SPINT1 TMPO PLCB3 AAK1 BID CPD TTN AP3D1 LIMA1 KDM5B FERMT1 MIMS1 NDUFB5 MAPK14 ATP6V1E1 PPRC1 METTL21A PODXL UBR5 ZNF514 LRP1 UQCRC1 MGAT5 SLC7A5 NUCLEOLIN RHNO1 PTBP1 CD109 NEDD4L ADAM19 SMAD1 UQCRQ ENOPH1 CSRP2 PLA2G15 USP42 SH3PXD2A PRTG KLF10 ECHDC1 ADAP2 MCM3 COPZ1 RREB1 PTPN11 PRKCI C1QBP ELF1 RNF19A DDX19A RDH11 RBM3 IQGAP1 RBM7 ACYP1 ICMT CCNI IRF2BP2 EIF3B AASDH ARHGAP5 RNF103 PIGH FAM169A IQGAP2 SH3BP5 CHP1 MTFP1 TYK2 RASAL2 BRMS1L CTSV ME1 PMEPA1 PHF3 TCP11 CEP68 MAPK8IP1 HECA MTHFSD VPS13D ATP8B1 SNX12 LHFPL2 NFKB1 RMND5B RCAN1 RALB KDM7A CAMKK2 IKBIP LRATD2 YBX3 TNFRSF19 PTGS2 ANKRD52 SLC25A44 ARHGAP29 PCYOX1 DHRS1 ADAMTS9 ZDHHC2 AP1B1 ABRACL ZNF764 ZBTB38 BAK1 CREB3L1 TBC1D9B SRSF12 LPP KIT DOCK5 KCNG3 SFT2D2 SNX2 TUBB2B NT5DC1 FEN1 MBOAT1 PIAS4 JADE1 RHOBTB2 EIF4G2 PGPEP1 PDSS1 UPRT HSPA12A SLC6A8 OCIAD2 FN1 ZNF318 EIF2B5 NPHP3 LSM11 HIBADH DOCK8 KIF23 CDC42EP1 TRPV2 ZNF470 NIPA2 ATXN7 MAN2A2 DGKA PAICS EPC2 NOP53 NOSTRIN MAD2L1 DNAJB9 CPEB2 PTAR1 TMED2 ZC3H6 BCL2L11 TRIP11 CASQ2 BLTP3A CHRM2 NCOA4 TRPC1 ASPRV1 GPCPD1 ATP6V1C2 CLIC6 TMEM106B UBE4B SFPQ SMIM1 AKNA RAB21 TOMM70 ZNF800 KDSR TBCA RBL2 RRM2 ARF1 GPR143 MYADM ARID4A RFWD3 SNX8 CITED4 FGFR2 CDS2 LSM8 GPR137B RAB3IL1 MTFR1L LCT GCA CCDC15 PHYH EZR TBC1D16 CCDC68 ARL8A PYGL OXR1 SMPDL3A ANXA1 GCSH ZFP30 ATP6V0D2 VEGFB PORCN CLDN6 VPS33B EEIG2 FBXO5 DHX9 TGFBR3 CNN2 SLF1 PTCH1 ANO5 SLC39A4 TM4SF1 TBC1D2 ESRRG PPP5C ANXA5 SPTY2D1 UBE2M NFU1 PPM1F UBE2Q2 SCOC PARP4 RUFY2 MIX23 MSN DNAJC16 RC3H1 MMS22L MPP1 MYBBP1A UBQLN2 JPT2 SLC26A6 STX6 FUS CHEK1 BCAR1 ODAD3 AKIRIN2 KPNB1 ATP13A2 USP10 MARF1 MYNN HSPE1 ATOSA DNMT3B TOP3A CCDC85C CARNMT1 SMG1 SMC2 CEBPD ARHGAP17 PNPT1 CAB39 BCLAF3 NOLC1 GLO1 CDT1 RTRAF RHOU PBLD EXOG RASGRF2 MGAT2 LIPE PANK1 ERH CPXM1 REXO2 BTG3 MRPL10 ZNF33B SLC13A4 TXN ZDBF2 LY6G6C ZNF184 EML2 GOLGB1 OPTN REXO5 SCNN1A DIS3L MEP1B ACTL6A TMEM33 TPBG ALAS1 ZNF674 PI4K2B TIPARP RHBDD1 PDGFRA SCEL HNRNPA2B1 TCP1 SEPTIN11 CTDSP2 GK CHMP2B POLR2B MRPL12 PKP4 FAM81A TIMM21 ARL4C TMEM165 STS NUTF2 ERF YPEL5 ANXA8 HERC5 SAR1A PHOSPHO1 TNKS2 DOP1A FADS2 RIPK4 RSL24D1 RNPS1 MATCAP2 EVI5 CPS1 GSR G6PD SRSF5 ARID3B DAZL KCTD6 TAMM41 CEBPZ STMN1 R3HDM4 FBXW7 SON RPN1 ECPAS ALDH7A1 HNRNPC LAMA5 TBC1D13 CAMKK1 CDC27 APOC3 GJB3 MYO6 PPA1 TBC1D8 RASGRP1 EPPK1 RALBP1 CEP290 NCK1 XBP1 CSRNP1 GRB10 PANX2 NOB1 ATG2B MCL1 MID1IP1 TMEM86A NARS1 CHD9 NAA50 PLCG2 ZBED5 RALGDS CD55 SLC22A5 TJP3 RHOB HMGB3 E2F8 TRAF3IP2 GHITM SNX9 NCOR1 LMNB2 ANKRD1 INAFM2 YPEL2 SATB2 TIMM13 TMEM115 SLC41A2 CAP1 KLK12 SH3RF1 SMARCA2 BIRC5 PPP1R10 ANXA7 TMX2 ADAM10 HSPD1 DHFR SUOX ZNF484 COASY ARRDC4 SH3GL1 EMP1 H1-5 U2AF2 TRIM10 GLA LDHA SKP2 GINS3 WDR72 CCDC14 CCNT2 COL4A1 DNAJA1 AFF1 RAB31 LAT ZBTB20 ZFP42 TERB1 DAB2IP UBA6 SMAD5 EGLN3 CLCN5 DPAGT1 CD200R1 NDUFB10 ARHGAP18 KIF13A FAM111A PKN1 TKTL1 TGFBR1 RDH10 ESYT2 SLC20A2 SH3RF2 MAP3K5 TFAP2A METTL2A AFG3L2 AIMP2 ALS2 SLC30A2 TACC1 MAN1A2 EPS15 PTPMT1 STXBP4 TXNIP KIF1B PFKFB3 OXCT1 SLC26A4 CASP8 HIGD2A RTL6 TIMM50 RBM25 A2ML1 GAR1 FRAT2 SOX17 SPTSSA NFKBIB ARHGEF5 NDUFAB1 NUMB MYC B3GALNT1 B3GALNT2 ABHD17C ATP5F1D ACAT2 SMPD3 OSBPL10 DACT1 USP36 PCNA NID1 HIPK3 EEF2K EPHX1 HNRNPH2 SLBP GLT8D1 RNF122 SLC25A30 PKD1 H1-2 MESD ADAM33 ZDHHC21 PHKB PNPLA6 ERBB4 NUP62 TMED4 TMEFF1 ACTN1 MARCHF8 CDSN NTPCR ZNF703 ADGRA3 IFFO2 HSPH1 NUAK2 POLE4 TGDS ZFP90 PIK3CB RAP1A CSTF3 PHF11 DKKL1 TSC22D2 GGCX SUSD2 ARHGEF16 SCAF4 PUS3 APPL1 ARID2 DNAH9 TLN1 MRPS30 H3C6 DDX18 HSP90AA1 SRM TTI2 CALCOCO1 RAI14 DCTPP1 SDF2L1 NOTCH3 MAP7D1 CNOT1 DAB2 ZDHHC4 ZFAT BTBD3 CAMK2D CD47 DHRS11 TEP1 NDUFB11 VANGL1 SLC46A1 PRMT1 VPS13A SORT1 SACM1L SRC PHGDH HABP4 SRXN1 VGLL1 SVIL SIPA1L1 MAPK3 LMO4 CNTFR HBP1 MIPOL1 LZIC SORBS1 MANF CHAF1A KLHL8 SLC6A9 SLC19A3 ARIH1 CLSTN1 TBC1D15 PON2 CIB2 PLD3 EBNA1BP2 CDK4 RHOV SOS2 PTPN9 DGKH CHERP FGF2 PYCR1 ZNRF2 FBXO42 OGA APP FAM3C CASS4 AQP9 NPC1 ALKBH5 BLTP1 THNSL1 OAT ACTR8 FMR1NB WSB2 PFKL PQBP1 LYRM7 CHD3 LMAN2 PREP MROH1 USP30 CPSF2 LAMB1 ILDR1 UCHL1 CUBN STT3B SLCO2B1 RCSD1 NUDT3 SULT1E1 FBLN2 CERS3 UQCC3 CERS5 PPIP5K2 CKB EZH1 ARHGEF18 CHST14 SMTN TOMM5 WDR76 YPEL3 DIP2B NAA10 NDC1 IQSEC1 RBM19 MICU3 ZNF529 MGST3 KIDINS220 C4BPA FSIP2 LAMC3 SLIRP ATP6AP1 SH3BGRL3 SPSB1 DPPA2 TAF4B EED GNB2 ZNF384 FGFR3 MST1R TMBIM1 FAM8A1 LGALS3 RASSF4 LITAF ITGB5 MKNK2 GALNT11 WWTR1 C3AR1 NOP58 RRBP1 CRYAB ZNHIT1 RRP8 ZMAT3 RAB3D LDHB CANX LGR4 PMM2 CCDC112 RUFY3 TATDN3 BRIX1 PPP1CC BAD MYL9 MACF1 CYP2R1 ID4 SF3B5 LYN NUCB2 FGD4 ZIM2 TG RWDD1 FAF1 DARS2 RAB11FIP4 BHLHE40 EPS15L1 ATP13A3 IVNS1ABP ORC1 GCLM SEMA5A MAN2C1 TINAGL1 ATP1B3 XPNPEP3 CALR MCM10 ITSN2 TCF7L1 ENC1 DMAC2 BRD9 MAGED1 DUSP10 DKC1 PIM2 LACC1 PTMS MCM7 PPDPF MCPH1 SLC36A2 FTL CLTA ATP1A1 NFKB2 SNX7 PGBD5 TMED10 USP54 TUBB4A HSD17B10 TWNK ECE1 HDAC5 POLK PHF21A ARAP2 ZNF239 VIM SEMA4C NUCKS1 RBM4 CMC2 ATP5F1A ANXA3 SLC30A1 GPD1L ZNF462 ETNPPL OTULIN TIMM8A FAAH SKIL IKZF2 UQCRC2 BTG2 RAB3GAP2 ABTB1 EVPL SESN2 VCPIP1 AKR1A1 PAPPA G3BP2 WWC3 AMT UACA UBR7 ARHGEF2 PRELID1 GSS CLUH DEPDC5 METAP2 CCNB1 ARRDC3 CROT CSRP1 ARID1A ATP5MG KLF17 PRKCA MYH9 ACSL6 AGPAT5 MRM2 RORA FADS1 PABPC4 SERP1 MON1B IVL PLA2G4F MICALL2 PTGFRN OGT CHCHD7 CAST STXBP3 MOCS1 ZCCHC14 RAB32 AGGF1 INTS3 BLTP2 COPG2 TMSB4X MAPRE2 EDEM1 ZNF182 SPOPL DIAPH2 TPM3 ARMC7 LRPAP1 ZNF277 MYOF FTSJ3 GLUL PEPD SURF4 ISG20L2 GATA2 MRPL18 SERPINB1 CDC42SE2 ADI1 SLC39A1 OTUD4 NDUFAF4 GRAMD2B PCF11 SMURF1 SEMA3G KRT7 CNKSR3 CHD1L ABHD6 DNAH10 AP2B1 TP53BP1 TRAM2 MGMT VNN1 SPP1 CPEB3 SF1 CNIH1 ORC4 PLEKHG2 TMEM65 LRRC8E LENG8 DHRS4 RFESD WDR11 CERS6 SHCBP1 SALL4 IGF2BP1 SELENOS PPIA PACS1 USP48 TOMM40 HDAC1 TPM1 DUSP11 NSUN2 GART STXBP2 ITPRIPL2 B3GNT2 APOA1 JAKMIP3 GOLT1B EIF4G1 KIF1A CATSPERG TSR2 CLIC4 SPIRE1 MSH3 PPP4R3A PSEN1 LRRC59 TXLNA KATNAL1 ACAA1 YAE1 BRD2 HEBP2 EPHB4 ZBTB25 H2AZ1 PLOD3 CPT1A IPPK STAT5B PSPH SLC37A4 ESYT1 LRIG1 SLU7 NANS CDCP1 KIF1C DDX39A METRNL IER2 DUSP6 GABRP ERMP1 DUT IDH3A FAXDC2 HSD17B12 ADD1 RAB38 ETS2 BMPR1B DDX42 DENND4A LGALS8 RBM47 GCNT3 NFAT5 DEF8 ATP5ME CCSER2 ARMCX5 ANKRD50
Column: 40104_2021_672_MOESM4_ESM.xlsx-Table_S4_DEG_VIT_Co_FDR_0_001-Ssc_Gene_symbol; 40104_2021_672_MOESM6_ESM.xlsx-Table_S10_Venn_Diagram_Symbol-VIT_CO; 40104_2021_672_MOESM6_ESM.xlsx-Table_S10_Venn_Diagram_Symbol-VIT_CO_no_duplicates; 40104_2021_672_MOESM6_ESM.xlsx-Table_S11_Gene_comparisons-Almiñana_et_al_DEGs_VIT_CO; 40104_2021_672_MOESM6_ESM.xlsx-Table_S11_Gene_comparisons-Almi_DEG
Caption: IVC, 1901 for VIT vs. CO and 1519 for IVC vs. CO (Additional file **4**)  Additional file 4: Table S4. Differentially expressed genes (DEGs) in embryos for the VIT vs. CO comparison (FDR < 0.001). Table S5. Differentially expressed genes (DEGs) in embryos for the IVC vs. CO comparison (FDR < 0.001). Table S6. Differentially expressed genes (DEGs) in embryos for the VIT vs. IVC comparison (FDR < 0.001)

Genes (141): LMAN2 PIK3R3 MARF1 BRD2 BAK1 PROS1 MYCL SPINT1 SRSF6 MSRB1 ATP5PD CERS2 ECPAS SLC5A3 SLF1 SMAD1 PPIA GSTP1 COA7 TRA2B RAB1B ATP5MG MMAA NDUFB6 SRSF1 TASOR KDM7A YAE1 MT-CYB CERS6 LIMA1 CAVIN1 SLC66A2 TTN NEURL1 CNIH1 SON NARS1 RIPOR1 HBEGF B3GALNT1 ACTA1 MAPK3 ITPR1 TMSB4X SLC2A2 SPART LAMB2 CERS3 EIF4G1 MESD ACYP1 DOP1A EWSR1 WARS1 NOS1AP UFD1 SERPINB8 ZNF268 GJA1 SINHCAF ATP5F1C PMEPA1 SLC2A1 PXYLP1 ATP5ME MIEF1 DDOST EXOSC6 TLN1 PBDC1 LRRC37A MARCHF5 DMAC2 OGA PLEKHH1 MMP14 TGFBR1 HMGN2 OTULIN SERPINE1 SRSF2 PPP4R3A RELCH ZNF677 SRSF5 MARCHF8 ANXA1 NDC1 GRK2 PRODH SLC38A2 TIMM23 NCOA3 ECE1 TACC1 ARHGEF2 ATP5MC3 JADE1 TENT2 HPRT1 ZKSCAN7 ADGRA3 RTL6 TENT5B AIF1 OXCT1 ZNF613 ACAA1 LRATD2 UBE2I KMT2A GRAMD2B DHRS4 CD55 ABAT UBE2E1 ATP5F1D COLGALT1 FYB1 ATP5MC1 SULT1E1 KLF7 PTBP1 MAP3K5 PRRT2 RBM4B CRIP1 PAPPA PCK2 HSPD1 BCAR1 SULT4A1 MRM2 MEAK7 MPC1 ZNF322 NOP53 ATP2B4 MAGI1 ERC1
Column: 40104_2021_672_MOESM4_ESM.xlsx-Table_S4_DEG_VIT_Co_FDR_0_001-Synonyms

Genes (1796): MCL1 FGFR3 VAT1 SLC11A2 KHNYN MIMS1 NDUFA2 LAMB3 WSB2 MAPRE2 LPP BEND3 ZBTB26 RANGAP1 OGT TIPARP YBX3 CIB2 COL4A1 RELCH PPP1CC PHOSPHO1 NSA2 HP1BP3 RCN2 EIF4H PIAS4 METAP2 SLC35A4 SLC2A1 SH3BGRL3 CLSTN1 TUBB4A CCDC14 PHYH ZNF549 SRSF5 PLRG1 HSPA8 TIMD4 LMNB1 SLU7 JAKMIP3 DIAPH2 TP53BP2 GBX1 CNBP EED ZNF518A SRSF12 FRAT2 LGR4 RMND5B NARS1 FAM8A1 CAVIN1 ZDHHC21 C1orf198 SRSF6 CAP1 MGAT5 SPTSSA MMP14 RDX CHP1 PRTG HPRT1 CDK12 CHEK1 DDX39B GPD1L RAI14 NCAPG BZW1 UCHL1 RAB31 FAM185A NFKB1 SF1 VGLL1 OAS2 UFM1 OPLAH SMIM10L1 SHCBP1 CERS2 CANX CRYAB HNRNPM LYAR NEDD4L ATP6V1E1 NOSTRIN ZNF114 ATIC CHD1L SH3D19 VNN1 PAIP2B RAB11FIP1 ALS2 MAPK3 GSR DEPDC5 KIT THAP5 DOCK5 ADGRA3 RALB TCP11 PI4KA SERPINE1 RAB11FIP4 GPR160 OTUD4 GABPA DZIP3 HSPE1 CDC6 TIMM23 P2RY2 PANX2 MYL6 TENT2 H1-3 EML2 TPM3 PXK HENMT1 BCAR1 MOCS1 ARID2 GPR143 RWDD1 IKZF2 APPL1 PABPC4 SLC39A8 HNRNPK ADD1 HSD17B12 RBM3 TOMM70 ZNF84 TJP3 TAF11 INAFM2 SUFU ARL5A H2AC20 MCM4 ESRRB MYC NDC1 RAB3GAP2 H2AC6 TYK2 H2AX CHMP3 CRISPLD2 SLC39A4 BTF3L4 TRPC1 COA6 APOA1 CCSER2 ERMP1 SNX18 CCDC15 KDM1B ZNF236 ZIM2 GNB2 FAM3C ATP13A2 DARS2 ARHGAP17 RHOB RDH10 DNMT3B OCIAD2 ANXA2 IVL SLBP RAP1A PLBD2 MACC1 RNF19A NME2 SLC20A1 ETS1 TNFRSF21 KLF4 TMEFF1 ETS2 FERMT1 KYAT1 USP43 BCL2L11 MAP3K5 CEP290 GTF3C3 LAMC1 ITGB5 TBC1D9B PAPPA FOXP1 PJA2 REPS2 SCEL JUND SRC DBT LRRC58 DOCK8 NDUFA12 RAB3D MTA3 DNAJC16 NKAIN2 SLC2A2 NDUFB10 MYO1D AIF1 B4GALNT3 IL17RD CCDC68 SIPA1L1 GLT8D1 TACC1 DOCK11 PCF11 CPEB3 SAR1A MSL1 DYNC1H1 PPA1 LSM11 PCDH1 TEP1 PKIA DNAH10 CHMP2B MPZL1 TASOR LMAN2 ADI1 ZNF835 PMEPA1 SLC25A5 DGKH ARID4A POLB NAGA EPPK1 MON1B POLK GLO1 AFG3L2 CCNA2 IDH3G PYCR1 MASTL FUS PRODH TMEM109 ZBED5 RASGRP1 STAT5B PANK3 RAB24 FAR1 GSTP1 MYCL TERB1 CEBPZ REXO5 POU5F2 SIX4 IQGAP1 ABCA7 AKIRIN2 GTPBP2 CAPNS1 PLEC DPPA3 NME6 TOP2A PGM2 KANSL3 RRM2 SLC31A1 KIF23 APP SEC23A RDM1 CNN2 TP53INP1 SVIL DHRS4 TSC22D2 LRPAP1 CD47 PPDPF CASP10 FMR1NB PHKB USP36 H3C1 TTK YTHDF2 ATP6V0D2 SPRTN MPP1 TOP1 NFU1 SUSD2 SLC15A2 CRIP1 GOLGA1 KIF1B BRMS1L MSH3 MRM3 HNRNPH2 TXN VANGL1 SLC46A1 RRP1B GRB10 ODAD3 ZNF184 MATCAP2 ATOSA HERPUD1 ARMC7 VWA5A PNPT1 NDUFAF4 DOCK9 MICALL2 GPATCH2 POLD2 ANO5 LARP1B PANK1 CYP2R1 PTPRF ZNF677 MICU3 KICS2 DSG3 PLBD1 OSTC MYBBP1A KPNB1 MLLT10 GART LARP7 OPTN SPTY2D1 SYNE2 GPI YPEL2 FGFR2 PGCKA1 STXBP2 BIRC5 SERPINB6 G3BP2 RBMX CBLL1 LMNB2 UACA LZIC GOLT1B ANK2 ASAH1 EBNA1BP2 UNC119B ZNRF2 PCGF3 UQCRC1 WWTR1 MROH1 TLN1 SNX2 SFT2D2 GCSH ZNF764 DUSP10 RHOD CAMKK2 TFRC DIS3L AEBP2 SH3BP5 CD200R1 GLUL MYADM ALCAM RAB21 H2BC12 PYGL MRPS23 STYX LYRM7 GATA2 MCM3 TMED8 HEXIM1 INTS3 ZNF354A NUTF2 RTL6 TXLNA SNX8 SMARCA2 KLF10 RHPN2 KLHL8 CLCN5 MEP1B LRRC37A2 UQCC3 AAK1 FEN1 KLF16 DDOST TMX2 BAK1 ALAS1 ATP5F1D MMAA DEGS2 ACAT2 ELF1 KIF1A FSIP2 ACTR2 CROT AP3D1 UBQLN2 ACTN1 ARRDC3 ABCB1 ZNF322 RNPS1 INPP5D MAN2A2 HOOK2 LENG8 SRSF2 ITGA5 H1-1 MRPS30 FCER1G ALDH7A1 RASA2 SMCR8 H2BC9 VDAC1 CRABP2 KDSR RASAL2 ZNF529 SLC20A2 ZNF142 FBLN2 DENND4A BMPR1B CLIC4 MGAT2 WDR76 LOC100129098 MARF1 PDE2A NOP56 LYN TTI2 MAP2K5 SLC25A3 SFXN1 C11orf87 IPMK NHSL3 GLRX5 MAP3K20 SETDB1 H2BC11 BTBD1 GLMP PFKL SYCP1 PARP9 ETV3 MYEF2 AZI2 BSDC1 ILF2 ZDHHC9 PKD1 HNF1B RSU1 DUT H2AC8 RCSD1 MRPS27 DLGAP5 ZNF808 KCTD6 TWNK MRPL18 GALNT3 OXR1 PRKCA PTGS2 AGPAT5 SELENOF CAB39 BET1L BHLHE40 FOLR1 H2AC11 EIF5A CAMK2D PRKCB MGAT4B TBC1D2 SINHCAF NRP1 KMT2A FN1 HBP1 CDC27 POLE4 STMN1 PPIA HDAC7 BLTP2 RBL2 SF3B5 ANXA5 ALYREF DKK3 PHGDH R3HDM2 EPHB4 HIGD2A M6PR ACAA2 DOCK7 ZNF548 MBOAT1 CKB PLA2G4F MARCHF8 ZNF502 PCGF5 AGGF1 CDCA8 NOB1 HSD17B10 RBM39 KIFC1 STX6 KLK12 KRT7 ANXA3 LRRC8E ECE1 NUCKS1 LMTK2 NUMB FBXO5 PSPH ZBTB8A ARRDC4 RAB7B SERPINB8 CNKSR3 SLC25A11 CASD1 OGA SMG1 MTA2 JADE1 PKN1 GPR137C SEC24A MAP3K4 RHBDD1 ZFP90 PEX10 FBXO25 CPD CALR SLC37A4 PRKD2 HEBP2 OSBPL10 ABR TIMM50 TMSB4X RUFY2 SMC2 SLC30A2 SSB SLIRP METAP1 TOMM40 TBC1D13 BKGD TFAM MYH14 SNX9 EGLN1 BCAS2 CHAF1A ATP5PD PXDC1 SPECC1L DIP2B ZNF277 ERF ZNF845 GINS3 TRAF3IP2 CHRM2 RORA BCLAF1 ZNF24 ZBTB34 NASP SGF29 PLA2G15 HNRNPC DPM1 BID GCA DYNLRB1 MYNN PRRG4 UQCRQ HAPSTR1 NIPAL1 PSEN1 MDK TP53BP1 STX17 DKKL1 GPR137B MCPH1 ZBTB38 ZNF384 SLC16A14 TFAP2A ANXA1 GADD45GIP1 PTAR1 PARP4 HSPH1 CLDN8 FRMD4A EZR PHF11 PGBD5 AKAP7 TRIAP1 ZNF197 SESN2 CSRNP1 RNF157 CPT1A PDGFRA KIF13A ID4 SDF2L1 SART1 EIF2AK1 BNIP3 CSTF3 H2AZ1 COX7B PLCG2 TMEM115 AKNA UPRT ANKRD50 RHOBTB2 SCAF4 MAP1B FAM13B TPBG FBXO42 ETNPPL PIGH ENC1 MYH9 GABBR1 C3AR1 DPH2 TMEM106B ANXA7 ABRACL TIMM13 RIPK4 DDX3X TRA2B AP2B1 MAN2C1 HNRNPA3 PLAC8 TCF7L1 CEP68 ECHDC1 KDM5B GRK2 ESRRG RBM10 ITPR3 A2ML1 TOPORS CSRP2 EEIG2 TGFBR1 GABRP ZNF185 DUSP6 NAA50 LAMA5 FH CREB3L1 ZNF772 FAAH CD86 ZNF883 GMNN ZFP42 ANKRD52 DNAJC10 CACYBP CTSK CERS6 SUV39H2 PPP1R26 CPSF2 USP48 ASCL2 GPCPD1 CTDSP2 ZDBF2 MYL9 TGFBR3 MSX2 BAD NUP153 LRRC59 KMT2D SLC19A2 AAMP UQCRC2 VPS36 ABHD17C ILDR1 MID1IP1 TBC1D16 CATSPERG ZNF470 SMURF1 EMG1 EGLN3 RALBP1 NDFIP2 MIA3 MAGED1 ATP2B4 ACTA1 G6PD HBEGF MCRIP2 ZBTB2 CHD9 SLC19A3 VEGFB CASQ2 HCFC1 FAM169A RNF130 YAE1 ARHGAP11A ATF7IP2 TCN2 ADK ARIH1 CNOT9 H4C1 PGPEP1 GK ENTREP1 LARP4 MCM10 PPP4R3A FBLIM1 PURA ATF7IP CDKN1A ANKRD1 CHST14 DPAGT1 TIMM8A DDX42 H2AC7 MYBL1 HSF4 RAB32 ATP6AP2 MSH2 CELSR1 IFFO2 AFF1 NUB1 PEA15 TMEM65 COA7 PIM2 DMAC2 SPP1 AOPEP SLC25A13 ADAM33 MESD CAMKK1 EIF4G1 GADD45B RNF122 MPC1 CRKL FAM204A KIDINS220 GRAMD2B VPS13D SWT1 APOE YPEL3 UBE4B STIP1 SPSB1 FAM111A LRRC37A ABTB1 CLIC6 DAZL ARHGAP18 AKAP1 QDPR RRBP1 SLCO2B1 SPG11 STT3B PCK2 COLGALT1 TAMM41 PHAF1 MCM7 PPP1R15B ADAM19 SERPINB1 PRELID3B CKS1B ASPNAT NAA10 C4BPA SEMA3G RCAN3 XPC RBM7 PDK3 SOX17 MAN1B1 FYCO1 RALGAPA2 INTS6 TSR2 NTPCR ZNF462 CDC42SE2 UEVLD DOP1A FZD3 SRM PPP1R14B ZNF268 SND1 CEP85 ITPRIPL2 UQCC6 RRP8 MRTO4 TPM1 IDH3A MFAP5 COL17A1 FYB1 IER3 TBC1D8 ESYT2 DDX19A PKP4 CDS2 HEATR3 TINAGL1 KIF21A PAICS SLC10A1 ZNF800 SUGP2 ME1 FTSJ3 RBM4 TAF4B SRXN1 SCNN1A NOP2 TBC1D15 MARK4 PUS3 TATDN3 COPG2 TMEM165 TECR CDCP1 COQ10B DHX9 DENND5A ASS1 RHNO1 LHFPL2 FADS1 MIEF1 NOP53 ZC3H6 TGFB1 COASY NFKB2 GAR1 PECR NOP58 VIM CKAP4 MRM2 MOSMO DOCK6 ZNF709 MACF1 POLE NID1 CDK20 LIPE ACADM SH3BP4 PIP4K2A MIB1 SMAD2 XRN1 CCNT2 NOTCH2 RABGGTB TMED4 PTPMT1 SRSF10 GPRC5B ABHD18 EI24 HBE1 MRPS12 SORBS1 BTBD3 TMEM86A METTL2A ZDHHC2 SMIM13 FEZ1 FAF1 MRPL51 PTPDC1 DAB2 CDV3 RAB1A CDC42BPB ADIPOR2 ATP5MC1 RNF103 ZFP30 ATXN7 VEZT GGCX AFF4 ARL5B SORT1 TNKS2 ACTR8 LRIG1 IRF2BP2 LAMB1 JPT2 CCNB2 EIF1 C18orf21 ZNF644 ARAP2 MRPL15 ZFPM1 ZNF57 REXO2 ABAT TMED10 DCTPP1 RASGRF2 PTGES RBM25 TRIM10 ATP5F1A DCLK2 ACOT1 CNOT1 MTCH2 BTG3 ZNF703 PIK3R3 ATG2B H2BC15 CERS5 ACYP1 USP54 ATF3 SLC36A2 HIP1R DKC1 HECA PARP1 SLC1A3 GSS MAML2 PTPN13 DACT1 H1-5 TTN CANT1 C1QBP ST6GALNAC4 HK2 HTATIP2 BLTP3A PXYLP1 DLG3 MRPS6 DDX18 ARL4A ATP5MG XPNPEP3 EPS15 DENND2D PRELID1 RBM4B GLRX SLF2 UBE2E1 CBFA2T2 S100A10 TMBIM1 CPEB2 PARVB SLC6A9 SIRT1 ABHD14B ASPRV1 SPNS1 TIMCC PFKFB3 MCCC2 NANOS1 NANS CYBRD1 GTPBP6 GCNT3 CHRM4 UBE2S EVPL DHX15 LIG1 RIOX1 CDYL2 SMPD3 SLC7A6 H1-0 UBR7 MTHFSD ZNF182 TRAM2 PLCD1 ADAMTS9 SERP1 EIF3B LY6G6C EMP1 PLD3 UBA6 UGP2 FGD4 GRAMD1B UBAP2L PHF21A H2BC5 USP42 AQP9 ARHGAP5 FGF2 SLC30A1 TIMM8B LATS1 SUPT4H1 ARHGEF5 MGST3 CPS1 DPRX NPHP3 MT1X SLC22A5 KRIT1 EVI5 PEPD ABHD6 RANBP1 PPP1R10 STXBP4 CAST MANEAL UBR5 SLC38A2 IKBIP NCOA3 PAPLN DLC1 SLC6A8 H2AC1 SMAD1 ADAM10 PHF3 AASS IQSEC1 CDSN KIF1C SH3RF1 MARCKSL1 KIF11 ARHGEF18 EIF4A1 H2BC1 SCAMP2 LMO4 PNPLA6 REL KCNG3 PMM2 NECAB3 PDHA1 HMGB3 NICN1 PIH1D1 ATP5MC3 POLE3 ORC1 FBXW7 ENPP4 PPM1F NOS1AP EPC2 E2F8 ELF3 PRPF19 PORCN TSR1 IRF6 SPIRE1 KRT19 PEAK1 H4C9 MKNK2 LGALS1 RBBP7 HERC5 SOAT1 INCENP ZNF248 MIPOL1 ZDHHC5 CHCHD7 H2AC13 LSM8 H2BC18 ZMYND11 KIF3C PRKCI AMT BRD9 NOLC1 RPL21 OTULIN ITSN2 TRIM15 POLR2B EIF2B5 GSPT1 H2BC6 CLDND1 NFKBIB KDM7A RBPJ HDAC1 ATP5ME NXF1 RIN3 DYNC1I2 MST1R PRKAB2 SIRAL1 RFWD3 MAPK8IP1 MAN1A2 SCARB1 NTNG1 MSN GIGYF1 DUSP11 KATNBL1 SGK1 CHAC1 NT5DC1 MTFP1 LZTS2 EXOC1 NCOR1 MYRF PRMT1 RPRD1B TOP3A H2AC14 ZNF484 C19orf33 FAM81A RFFL TMEM33 TAGLN2 INO80 ARL4C LRATD2 CDK6 PTBP1 USP1 SEC61A1 DAB2IP ATP13A3 TRPV2 WDR48 UBE3B AIMP2 ACTL6A H3C6 IGF2BP1 PPP3CB UBE3C H1-2 LACC1 AKR7A2 PIK3CB RHOG NDUFB11 ARHGAP33 CTSD PRDX6 TXNIP UBALD2 FURIN PTPN9 BCLAF3 CCDC112 ARF1 ZMAT3 ARHGEF16 ISG20L2 ATXN3 EPB41L4A CLUH SLC26A6 SLC26A4 WARS1 TRIM33 CD81 GINM1 CD55 JUP TRIO LAMC3 FUCA2 GJA1 EDEM1 USP30 OXCT1 LASP1 SKP2 EPHX1 PLAGL1 SOS2 HSPD1 SLC7A3 ZNF239 RUFY3 RHOV NUCLEOLIN TOMM5 H2BC21 ARHGAP29 SLC7A5 UBASH3B MGMT KIAA0753 RAB38 WDR72 PCYOX1 LRP2 SLC39A1 JAK1 DDX39A ALAD CMC2 B3GALNT2 ABCC2 H2AC18 LAMA1 AAR2 TPT1 OSBPL1A ZNF33B ERH LRIG2 ZNHIT1 NAV2 HNRNPF FADS2 PHKA1 RBM19 KGD4 KIAA0319L ANXA8 ZCCHC14 SURF4 H3C15 MAP4K4 SLC13A5 WWC3 RPAP2 USP10 PLEKHG2 MAPK14 MRPL12 AKR1A1 TOPBP1 SYNGR2 LGALS3 NSD1 U2AF2 SPRY4 EEF1A2 MCM2 PPP1R18 RHOU CTSV FAM20C VPS33B NXF3 NDUFAB1 POLR2E PPP5C SLC66A2 APOC3 SPINT1 H3C11 ZNF613 SLC25A44 EIF3A CHCHD4 HMGN2 MCFD2 TUBB2B ARMCX1 CHERP BLTP1 MYOF BRI3BP ZBTB39 LITAF ITPR1 SRD5A1 CDT1 R3HDM4 SLC7A7 GOLGB1 MAGI1 ZNF674 B3GNT2 NIPA2 COPZ1 ERC1 NUDT3 SETDB2 ACAD10 TMPO PPM1H SATB2 ESCO2 RREB1 SERTAD2 SNX7 ZNF260 TRIM28 LDHB ZNF592 SMPDL3A HABP4 ACSL6 RAB3IL1 DEPDC7 TNFAIP1 CHD7 SALL4 ATP8A1 MEAK7 BTG2 WDR11 SFPQ EXOG LAT PODXL ECPAS ZNF792 DNAJB9 FCHO2 POU2F2 PAWR RIPOR1 ATP6V1C2 TENT5B GHITM LDHA RHOT1 MMS22L ENOPH1 SEMA5A TMEM87B PBLD H3-4 DNAH9 TXNDC11 ELL2 SLC3A1 CHD3 THBD CNIH1 TKTL1 PROS1 MAPK6 DDHD2 TRIP11 TMED2 HIGD1A SMTN DEF8 C6orf132 SLC25A30 EWSR1 MIX23 DGKA LPGAT1 PTMS PTCH1 MAGEF1 CCDC85C SON STS CHCHD2 METRNL ORC4 CNTFR NHERF1 SACM1L SLC12A7 RAB3B METTL21A ZFP62 VCPIP1 FAXDC2 ICMT NEURL1 NOP14 TNFRSF19 ZNF207 CERS3 H2AC12 PHLDA3 APC NCOA5 TSPAN6 MARCHF5 USP53 FTL MYL3 YPEL5 LCT HSP90AA1 STK36 ZDHHC4 LIMA1 CPPED1 NCOA4 PA2G4 ZNF514 FHL3 ISOC1 GALNT11 SLC28A3 RALGDS RRS1 DPPA2 CASP8 CUBN SEPTIN11 RASSF4 IPPK MLLT6 CARNMT1 ELMO2 ZNF454 HNRNPL SNRPB GDPD5 SMIM1 MBNL1 ZNF318 CITED4 NDUFB6 XBP1 SCD RAB6A ADAP2 UBE2I SLC16A1 ALKBH5 ARHGEF2 MSRB1 NPAS2 BRIX1 ATP1B3 FAM220A SH3GL1 KATNAL1 NUAK2 KLF7 LRP1 SLF1 ATP8B1 LGALS8 RBM47 SLC12A6 MRFAP1 ABCA12 RC3H1 SPTBN1 SERPINB5 YY1 MYO6 HNRNPA2B1 SKIL PDXK PPRC1 RAN SMAD5 CSPG4 BTRC EEF2K HOXD1 ATP5F1C UFD1 PPIP5K2 OVOL2 FNDC3B ZNF296 NUCB2 PELI2 UQCRH PPP1R12B BTBD2 DNAJC11 SULT1E1 CEMIP RFESD AASDH SNX12 LARGE2 RSL24D1 SCOC INPP5F ACAA1 UBE2Q2 DSC3 SLC41A2 SUOX PI4K2B CDC42EP1 TG MAP7D1 PHOX2A CLK1 PTPN11 CCNB1 MRPS22 TRIB1 STXBP3 PBDC1 MAD2L1 CKMT1A RTRAF MCM5 ZNF76 TRIM75 CPXM1 DENND5B ATAD3A ABHD4 DHRS1 CALCOCO1 STAT5A MEPCE NSUN2 HIBADH ALG13 CLDN6 CRIM1 ARL14EP TMEM63B DYRK2 CKS2 AP1B1 PLA2G4A JPT1 TBCA SEMA4C SLC34A2 RDH11 MTFR1L TIMM21 MARCKS NFYA THNSL1 JMJD6 PREP EPS15L1 HOOK3 ZBTB25 PLEKHH1 WDR7 EIF4G2 NPC1 DNPEP TM4SF1 MANF ATP6AP1 HDAC5 GLA SRSF1 PON2 H4C11 BRD2 HIPK3 TMCC3 UBE2M IER2 PLOD3 PXMP4 KLF17 CACNA2D4 ACVR1 SLC40A1 OSBPL6 KIF3A RCAN1 CCNI ZNF91 BBX OAT DNAJA1 H3C3 TCEA3 S100A11 RPN1 MRPL10 HMGA1 SPART ZBTB37 C2CD2 ZFAT ZYX ARMCX5 ZNF154 EZH1 CDK4 ARID1A NOS3 NCK1 MDM2 IQGAP2 KCTD10 PIKFYVE SUMO2 HYCC1 ATP1A1 ATP6V0A4 LGALSL CSRP1 UBE2G1 ZBTB20 GJB3 SH3RF2 SELENOS EIF4E3 ERBB4 ENGASE SLC25A10 DHRS11 CD109 APAF1 B3GALNT1 GCLM SMC4 TCP1 TMEM268 NUP62 DCUN1D3 ARG2 SLC43A3 PLEKHA1 HSPA12A ARL8B PACS1 TGDS VPS13A PDSS1 ARL8A ZNF705A CALCRL ALG5 ESYT1 IVNS1ABP CEBPD TPM4 NHERF2 DHFR ETF1 SSR3 TMLHE ZNF555 NDUFB5 ARID3B NFAT5 AGPS PLCB3 PCNA ZNF852 SPOPL PRMT2IP CLTA SLC13A4 COX7A2L PTGFRN NOTCH3 H2BC3 LAMB2 RGN DNA2 SLC37A1 PQBP1 H3C14 CTSB SH3PXD2A CASS4 ZMYM6
Column: 40104_2021_672_MOESM4_ESM.xlsx-Table_S4_DEG_VIT_Co_FDR_0_001-Hsa_Gene_symbol

Paper: PMC8932223 (part 1 of 6)
